Paper: PMC4007543
Gene lists read by software from the paper's tables and supplementary files (Rummagene). Names were converted to human gene symbols, whatever the organism studied; row order is not kept.

Column: supp_evu056_supplementary_GBE_revision.pdf-22-Unnamed_0
Caption: Supplementary Data
Genes (8): C3, C9, C7, C5, C4A, C2, C6, PLEKHM1
